Paper: PMC10013750 (part 2 of 2)
Source: Rummagene, which extracts columns of genes from supplementary tables. Genes are given as human symbols even where the study used another organism, and not in the table's order.

Column: pnas.2214888120.sd02.xlsx-Annotation-Rat_Rim-Gene_Symbol
Caption: Dataset S02 (XLSX)  Click here for additional data file
Genes (2428): SLC35D1 GLCE LSS MARK1 DST THRA GOPC IRS2 CCDC152 BACE2 CAVIN2 BMP4 PKDCC FILIP1L MX1 CD101 SSC5D FRZB CPXM1 MICALL1 SSBP2 TRIM23 ARTN ROCK2 RASAL1 CAMK2B NCALD AIDA B4GALT2 IER5L CLTC STMN4 PTPRU MPPE1 C1QTNF3 REEP3 SEC24D NTN1 LLGL1 NES HAS1 GJA1 CALU BCAR1 SHC1 FAT4 SEC63 IGSF10 CARHSP1 XPNPEP2 LRIG1 DHRS3 NRBP2 ACACB NISCH TNRC18 TRIM44 ALDH5A1 SRD5A2 CPD NTRK2 B3GALNT2 EFNA5 PRSS12 CYYR1 JAK2 MEX3D LYPD1 ERI3 S100A16 CYP11B1 ECM2 MST1R SCPEP1 FADS2 APC NR1D1 PRELP TOM1L2 MAML2 FAM120C AGAP1 IFT56 MANEA ADAMTS7 DIPK2A SEC31A SIGLEC1 CEMIP GUCY1B1 ASAP3 CASTOR1 TCEAL1 DLGAP4 PLEKHG2 PIMREG IFI44L MYL9 MORF4L2 PLEKHA4 ADH1C EBPL EMILIN1 DPY19L1 EXT2 BAHCC1 CDK7 ITGA8 FAM20A VASH2 SCARA3 PCDHB4 HOXC9 HAUS7 LZTR1 DBN1 PRDM6 GATA6 AMOTL2 MBTPS1 TBC1D2B PIGS ACKR3 TEAD2 PTPN3 INVS GCNT2 MOCS1 MNDA PATJ KCNJ8 CDC42BPA WDR75 GOLT1B FGF1 PTPRG DCN SYDE2 SLC16A4 ZDHHC3 RASD1 DNAJC10 RBBP9 FLNC BMAL1 LOXL2 ERF FAM13A CHSY3 MARCHF3 SARDH ECHDC2 CAVIN1 MOG CSRP2 TMEM47 ADGRA2 FZD2 CBFA2T3 MAX LAMA4 LRRC75B IL33R LGI4 ALDH9A1 POGLUT2 LHX6 GLIS1 TMEM184B TNFRSF12A BACH2 CAV1 TTC21B MDK MMP19 BBS7 GLB1L CROT WNT5A GPR153 ZNF827 TMEM106B TCEAL9 INTU NPDC1 ACSS2 CBLC PHF21A NIPAL2 FTO SRSF6 IRAK3 CCDC186 PCK1 BRPF3 MACROH2A2 IFITM10 KIAA1671 ZDHHC9 ADCY2 SLCO2B1 CYP2S1 SLC27A6 IL17RE TEAD3 PRSS53 DCBLD2 SCN5A BLTP1 JADE1 EHD2 AKAP9 RCN3 NR2F2 CACNA1G EXOC3L2 PRKCA FBLN2 POFUT3 SYDE1 PRR16 ACCS RAB34 SLC39A9 AIG1 MAP4 KBTBD11 ZFP36L1 LDLRAD3 CASP4 RAB3IL1 GPM6B CHRNA1 ZNF420 PTPRB MAPRE3 CDSN WASL ATG9A PLA2G2D GKAP1 TMEM18 GIMAP8 ENAH GOLPH3L WNT4 CBX6 TNFAIP6 GLT8D2 ARSL ABI3BP KREMEN1 N4BP2 SLC7A7 AHDC1 PCSK9 AGRN LAMA2 SNTA1 FGF7 GFPT2 TTC28 USP9X SRPX2 SLC4A3 DHCR24 DENND1A FCN2 HBP1 HMCN1 IGF2 HDAC2 ABCA9 LGALS1 FAXDC2 RFX5 ZNF761 CD164 EVPL MAGED1 USP34 FBXL20 PRDM2 ANKRD28 AURKC DKK2 UTRN PTPRF CCDC39 L3HYPDH CSRP1 KDM5B ASGR2 PRRC1 TIMP1 CCL11 GPR176 SPTAN1 GPR180 ZKSCAN8 GUCY1A1 GALNT17 FAM110B PPP2R3A ARMC10 CHD9 PCSK5 IL11RA CTSF F3 GLG1 NR1D2 ADAMTS14 TSGA10IP SETBP1 VCAN NRG4 BMPR1B CALR MYO10 TRPM7 ITGA2 CXADR AFAP1 CMKLR1 CBR1 CTNNA1 ZC4H2 PDXDC1 CRLF1 COL4A1 ZFPM2 RTL5 PLEKHG3 ZNF449 CNTNAP1 GPC4 USP46 ANK2 HACE1 MARVELD1 SLC22A15 PARD3B SOCS5 BDKRB2 DPEP1 SPTB PLSCR3 NR2F6 SLIT2 H1-10 MS4A14 ARHGEF18 MARCHF5 LATS2 ITM2A CLCA1 SLC16A2 KLHL8 PARD3 PLCE1 GLIS3 STRA6 SLC12A2 EMX2 CBARP RSAD2 IL11 TRIL PLTP KLHL22 TOP2B POFUT1 ZNF174 ARSJ RELN ARHGEF40 PLAT KIF21A TNS1 SMPD1 CRISPLD2 ZCCHC14 LTBP1 GSTA2 FAM114A1 ANKRD27 TPST2 TTC19 CSAD ELN DHX58 ADAM22 FBN2 PTPRD RAI14 KIDINS220 MINDY4 RUNX1T1 EPN2 TSHZ2 MMP2 LRP5 SNTG2 RARG BTD CPED1 NHSL2 TSPAN17 SATB2 MME F10 SLC16A12 ZBTB47 WBP1L SHOX2 IKBIP DIPK1A EIF5A2 PBX3 SEPTIN8 SMOC2 CLDN23 FGFR3 TMTC3 GSTT1 PRNP DNAJB5 ZNF507 HPX STAT4 POFUT4 MYOZ3 APLF CYBRD1 SPON1 BTRC TCF7L1 CHST11 CAND2 PHYH DMWD BICD1 INSIG1 CALD1 AP2A2 NECTIN2 ABCA8 GALNT1 CIDEC SLC44A1 CUEDC1 ALDH1A2 LIMA1 OPTC KIF5C PTPN13 PRRG1 ABCD3 ERBIN AMOT SHROOM3 MAP3K6 SSPN GALNT15 PLEC C1R DEPTOR TOGARAM2 BICC1 CNTFR SHB SELP ZBTB5 TAC3 FAM222B ADAMTS8 ARL6 DNM1 ZNF512B ARRDC4 CYGB SHF CHPF2 MSS51 R3HDM1 SFRP2 MIER1 C2CD2 CYP1A1 CERS4 OASL CERCAM ADAM19 GBP5 RIPOR3 LRRC4 SNAI2 HGF ENTPD5 FGG SPON2 THNSL2 MSANTD4 HS6ST1 SLC12A4 MEGF6 KDELR3 SV2C CASK STEAP4 PAM ZNF266 ARHGAP21 GPC1 PLAAT5 RETN ZNF846 ETV4 ANXA6 CFAP20 SIX4 L3MBTL3 FST BCR HSPA12A NUAK1 DZIP3 FIBIN PLAGL1 C18orf54 AMIGO1 ISLR AEBP1 OPHN1 ZBTB4 ESPN MIA3 RECQL KLF7 CHDH CCNC HOMER2 CD55 POLR3F WFDC1 FARP1 PMP2 LUM CTTNBP2 IGFBP5 LIFR KCTD14 ARNT2 ARHGEF19 IFI27 KLHL24 BMP1 APP MTAP TCF7 ARF4 ECRG4 ALG5 ZNF771 MMD2 GNG2 TGFBR3 CKAP4 CD209 ZHX2 C1S FNDC1 DYNC1LI2 WT1 CSRNP2 ROBO1 CASP3 C1QTNF2 FAM8A1 RARB MDFI NPAS2 WWC3 CACNA1C ZNF267 HR LXN NRBP1 MORC4 LURAP1L CLIP4 STAT3 TMEM132A IQCJ-SCHIP1 PDPN UGDH SLC10A6 HSPG2 ITM2C AFF3 VPS37B COL16A1 PPP1R37 IFT81 RGMA DAXX BRSK1 SMTN ARHGAP28 UNC5B MPZL1 DZIP1 GNB3 JPH2 ST3GAL1 SPIRE1 PTH1R ESYT2 SCARA5 ARMCX1 PAPPA SCN7A IL17RC CD200 COL6A1 DHX32 UCHL1 ENPP4 ZNF112 AJUBA PHLDB1 PEX1 ACVR1 CTSK KCTD11 PDLIM5 PTGIS ZNF184 LNX1 TMEM9 ARHGAP23 TLN2 LRRC61 KCTD15 DNAL4 SP1 ITGBL1 VWA3B IL34 OAS2 ST3GAL2 PHF20L1 HAS2 BLCAP FKBP9 MDGA1 DLC1 RDX POMK EPHA4 CPEB3 ARFIP1 GALNT2 SNX9 ARHGAP32 TYRO3 ABLIM3 ZNF275 VSIG10 ARL2BP CASP2 ADGRA3 LOX SPHK1 TJP1 LCAT SAR1A HLA-E APCDD1 ABO DIXDC1 TPBG ATP2B4 ZNF518B LDLR TOR3A ATXN1 DHH GTF2IRD2B SLC25A1 PHTF2 COL5A3 SYNJ2 CEMIP2 FBXL13 SMARCA1 ABHD5 CFAP300 ADAMTS6 PKNOX2 FOXN3 FAT1 MAPKBP1 CLBA1 RUNX1 KIF3C STK3 TF TWSG1 TNNT2 PLEKHG6 FHL3 LRP1 CDK14 HERC6 DIAPH3 MICAL3 SIMC1 KCND1 PTPRJ COPZ2 CA11 HPGD KRT15 ERCC6 ADCYAP1R1 SLC6A9 SVEP1 ATOH8 BCORL1 MEX3A DKK3 DENND6A SALL2 IRF1 BIRC6 TANC1 MAP4K5 NID1 ADAM33 KIF13B ISLR2 OTUD7B ITPR3 KDM2A KAT6B LOXL4 PTPN9 SHFL LAMB2 TMEM254 PCSK6 TBCEL TLCD3A ITGB5 NOL3 CDK12 EML1 IL4R DTNB PRSS35 KSR1 ING1 YKT6 ARMCX4 LRP11 TCP11L2 FKBP10 PARVA TNFRSF10A TMEM59L SPTBN1 ATP8B1 STXBP6 TNFRSF19 OLFML3 GDF11 ACTA2 IL15 TBC1D14 UBE2E3 ADARB1 ADAMTS5 SLC26A2 PDPR CALHM2 ROR1 SLC43A2 CFD ADCY6 SLC39A13 VWA5A LIX1L SEC16B PON2 SERPINA3 HLA-B ZNF326 BRD10 PLEKHG4 CYP46A1 GOLGA5 WNT16 TMEM39A RNF152 TIMP4 CRYBA4 MMP23B AFF2 RNF145 DNAI4 CEP112 AKAP12 OBSL1 CXCL6 FMOD KCNH6 RABL2B PCDH17 BMPER ARHGAP5 CDC37L1 SYNE2 CD163 FRK CAND1 STEAP2 IFI44 HPSE SPACA6 SLC46A1 YAP1 CEP120 ORMDL3 BGN LTBP4 GALNT11 CDON EHD3 OAS1 SYNGAP1 CLMP CDC42EP4 TACR1 GGCX KLF5 DIPK1B ATP10D GRAMD4 FXYD6 OSBPL6 LVRN WWC2 ITGA5 HOXC5 C1QL3 CACNA1A RAI1 AKR1C3 DUXB DCAKD USP35 C1QTNF5 CLU MEOX2 PLSCR4 ZCCHC24 ALDH1A3 MEIS2 GIP BCKDHA PHLDB2 STOX2 AFF4 DCUN1D4 RHBDF1 PLS3 BCL9 TGFB3 SYTL4 MAN1A2 AOX1 CDKN1C PRDM8 ACAP3 NPW ANO10 KMT2A CACHD1 CLEC10A HLCS SH3PXD2A DDX17 C19orf12 TSPAN18 PODXL2 EHBP1 OSR1 SPATS2 UBR1 ZBTB8A CD34 MAP1B CADM3 ZNF821 RAB11FIP3 CPA3 BFSP1 GPX7 STARD9 TMEM200A TNFAIP2 ZNF25 PDZRN3 ATRX C1QTNF7 RAB11FIP2 ZNF532 PENK FLRT2 IFIH1 ANTXR1 OGDHL NKAIN1 SHC2 CADPS TTC21A NACC2 SDC2 FNDC3B PRSS8 SLC43A3 GPRIN3 ITFG1 RBL2 LTBP2 GIMAP1-GIMAP5 UGGT2 RANBP17 BHLHE22 EFR3A LDLRAP1 ACAT2 PCDH19 SDC1 ENC1 GHR TMTC2 RRAS NAV3 YES1 RAVER2 FREM1 EGFL8 BBS9 RAMP1 ARHGAP29 DRP2 TRH DSEL PMEPA1 DGCR8 ARG1 TP53BP2 OSBP2 CAPN12 SEC13 ITGB3 RNF123 RASL10B CCN4 CD8A BEGAIN ARMH4 SCARF2 HSBP1 KLHL20 ZNF445 PCK2 FUT8 NID2 SMAD5 HIC1 USP13 USP11 CDH11 FBXO4 HEYL PLEKHH3 WDFY1 DUOXA1 SYP CDH24 TRIB2 FBLN5 GAB1 ZFYVE9 KIRREL1 NFIX ANGPTL2 RADIL CXCL13 PHF10 TFB2M SLC26A5 PHLDA3 TRAK2 DYNC2H1 DOCK7 COL3A1 NKD1 EPHB2 XDH C1QTNF9B DYNC2LI1 EPHB3 GRB10 SLC2A13 SNX14 RHOBTB3 MMP15 SERP2 APLP1 MXRA7 IRGC GPER1 TCF3 PGM5 CCDC120 DGKA XPNPEP1 CYP2J2 DNAL1 LOXL3 FER WDR41 ZNF146 GDF10 FGFR1 PPIC SCP2 GJA5 RBMS3 GPX8 KCTD19 ZBTB11 MBD5 ERC1 KANK4 IGF1R ARHGEF10L GLI3 GNPNAT1 LAMB3 PLEKHA7 ARHGEF37 TFG ROR2 DMBT1 ITGB4 HHIPL1 CTIF TFPI SYPL1 ANKRD50 STAU1 KYAT3 ACSS1 NSG2 CCDC66 ZKSCAN4 GPRIN1 HOXB5 CXXC5 CSDC2 AKT3 FBXO27 SLC37A3 PPP1R12B DSP FBLN1 ZC3H11A TMEM117 CYP7B1 BBX SERINC1 SNAI1 RAB38 SMARCC2 PLCD3 TMEFF2 ALX4 ATP8B2 MNMIP1 SIX5 RETSAT FRAT1 LDLRAD4 CDO1 TMOD2 SRCIN1 FERMT2 CCDC8 SCFD1 PPDPF DDR2 COL6A2 IL16 OSBPL5 SLC9A9 PPP2R2B TXNIP KIAA0232 FBXW9 KCNS3 SOBP IGDCC4 CPQ GPRASP3 RBMS2 PTN IGFBP7 TCF7L2 CCDC3 PXK COL4A2 ROM1 TSPAN12 MZF1 CPZ LYSMD2 TTC8 EGFR SPEG P4HA2 FYTTD1 RRBP1 ARCN1 ALPK1 RNPC3 PRG4 P3H4 DENND4C CDC23 ALDH1A1 BOC ATRN PTGDR SMG6 SDK1 LOXL1 NNMT PSME4 MTERF2 ABCB6 HDC PIK3R3 TMEM164 PIP4P2 SEMA6A TBX15 XPC TTC23 SLC38A2 TBX2 HYCC1 FHL2 SURF4 UPK1B GSS GJC2 ARHGAP31 LEPR DAG1 APAF1 GNPDA2 GABBR1 NOVA1 ARHGEF25 WASHC3 AK3 CLEC3B ARL16 ADCY3 DUOX1 TMEM17 IL21R STAU2 QSER1 NSMF SDF4 PRAF2 SHISA4 LPAR4 ICA1 MAP1A FGF18 RNF215 FARP2 ADAMTS16 MYH10 GLIS2 FBXL7 EPHB6 P3H1 PROS1 EBF3 UBASH3B IGFBP4 CPT1C OLFML1 ANGPT1 EFEMP2 HSD11B2 CDKL2 CRP HPS4 ALG14 ADAM9 MARCHF2 FADS1 TBX3 GPR161 OAF WWTR1 EFNB1 NCOR2 ZMAT1 DUSP4 ATP11C BNC2 SNX33 COL4A5 CNPY4 CDC16 HMGCS2 CHST7 RECK SLC27A3 PCM1 CLCN5 IMPDH1 RASSF1 MID2 SETX ZNF608 ENTREP3 LRRC71 ZKSCAN1 PROCR FAM135A IZUMO4 MRC2 PDE1A ARHGAP42 ADAM12 FCGRT CALHM5 SORBS2 PSAT1 COL5A2 EVA1B LONRF2 HOXB2 NCK2 ADAMTS12 MYLK3 PRICKLE1 RNF122 MXRA8 ADGRD1 CDH3 SLC16A14 ANKRD12 ANKRD46 RAB18 SOS1 CYP1B1 TMEM67 PXYLP1 TRPM4 SEMA4G IGFBP6 PEAR1 LAMC3 AR PCBP3 CMTM3 ABLIM1 CTHRC1 DDAH2 EPDR1 NPTX2 RDH10 PI16 ABCA1 LAMC1 ZNF354C CTNNAL1 NYNRIN ACE TNFAIP1 SYT13 HHAT KCTD5 SBSN MAP7D2 ZNF665 GRIN2D MCC BMPR2 SLC39A7 TMEM44 ZFP57 SPARCL1 CC2D2A ENPP2 CHRDL2 TTL SPRED3 CSPG5 GOLGB1 MYRF GADD45G LPAR1 LCTL PDGFRL LRRC37B METTL21A MAP2 TMSB15B CXCL11 DPY19L3 TSPAN7 AKAP11 BMPR1A NHS SPARC MSC ZDHHC15 NENF HEATR5A TRIO SDK2 STK39 NFATC4 THRB RNF103 MEGF10 CACNB3 CLSTN1 GLI2 PCOLCE2 MOB3B NXPE1 RARRES2 ZFYVE21 ARHGEF12 SYT15 IL7 PAQR6 SERPINE2 SGCB NRP1 GDA DHRS4 ITGA7 MEDAG SERPING1 SELE PDE7B ANKS6 TSKU BCL9L TGFBI ARHGEF17 QSOX1 MSMO1 CYP4B1 FGD1 TEK RND3 GARS1 EGR1 DCAF8 MS4A7 SMAD4 ZNFX1 CHRDL1 LY6E GPAM MYORG IL15RA IGSF3 B3GNT9 ASH1L ZNF12 MEST TLE1 SETD7 PARP14 POGLUT3 BOK SFRP1 P4HA3 VASN ZNF519 HDHD2 GSDMD LMO7 MYPOP EVC FRS2 CILP FMO1 GBX2 PCDH18 RUNDC3A ANO8 GYPC TRAF4 ETV1 TERT WDR6 DSE CXCL12 NPR2 SEPTIN10 PCOLCE SLC41A3 VAV2 CNBD2 ZKSCAN7 PCDHAC2 MPRIP DAGLA KIFAP3 SORCS2 SELENOI KIF26B TNKS IFT43 ARMCX2 PDCD4 CACNA2D4 MPG PDE4DIP HELZ2 DYRK1B LGALS3BP SORBS3 SELENOP MAPK12 TLCD4 RFTN2 TRPC1 WIPI1 SATB1 FMO4 MOCS2 CCDC81 C1QTNF1 CD300LG IFTAP PLPPR3 NR2C2 ADRA2A SIGLEC8 EMSY LMAN1 SLC43A1 TSPAN11 RANBP2 SACS CLCA2 PKD1 CFB EPHB4 NXN VSTM4 ST18 ARHGAP44 TMEFF1 CDR2L ARHGEF10 APLNR S100A6 TMEM59 CEP97 MAPK8IP1 POU6F1 GPC6 KIAA1755 JOSD1 CDK19 MAOB TMEM98 PLOD1 TSC22D1 COL17A1 PTPRR WDR19 ICE1 NR2F1 SANBR FRMD6 KLF3 VCAM1 NPY1R TRPC3 CPNE7 PROX1 MRC1 TBC1D16 CLEC4A ZC3H7B AIFM2 KDSR LAMB1 CRTAP APOE FN1 TMEM260 FAM168A TSPAN5 GNPTG KLHL26 COLGALT2 COL6A5 TUT4 OSBPL3 EI24 HMGCS1 FUT7 TPST1 KHDRBS3 AFAP1L2 ADGRG2 ZSWIM4 RASSF9 ZNF613 TMEM178A MAP9 DCLK1 CORO2B NHSL1 GJC1 MYO1B ENOX1 LBP ULK2 TGFB1I1 SASH1 GIMAP7 PCDHB2 DAB2IP CAVIN3 EIF2AK2 CMA1 RABGAP1 DACH1 PKHD1L1 WLS PTPN14 CCNYL1 PGM3 ATP11A ANKRD30A PRELID3A MINPP1 OSMR B3GLCT LMX1A HOMER3 TENT4A MASP1 KCNAB1 GASK1B MMP27 CYP51A1 KLHDC2 FRAS1 PDE5A LAPTM4A ENPP1 APOD CYB561 LRRC17 BMAL2 EDNRA FBN1 ACVRL1 CHST14 PRX TMEM150A AFF1 NCAM1 ZMYM2 DNAAF9 CHST10 EFEMP1 ARMCX3 CLEC11A RYK SEMA5A CNRIP1 ADAMTS3 TTC39C SYBU RRAD TMEM35A EPHX1 IDI1 SLIT3 PLA2G4C ZNF92 BIK TIA1 MAP3K10 IRAG1 MYCBP2 SIGMAR1 PRKCZ LTBP3 XAF1 SYNJ2BP TJP2 FLNB MSRB3 MIB1 CADPS2 TUT7 EPS8L2 PLOD3 TULP3 PDE4D TUBB3 GRIN3B SERINC4 HERC2 GLB1 ZNF521 JAM3 NPTXR PDE10A TOGARAM1 CNP YEATS2 CAMSAP2 GAP43 WDPCP ACO1 LUZP1 FSCN1 GAL3ST4 SNX4 SFRP4 B3GALT6 SOD3 SOX11 CA2 TIFA GNAI1 RNASE4 UAP1 PCMTD2 SLC1A3 PHC1 DTX3L PLVAP GULP1 DACT2 ZNF329 PXDN FOXP1 VMP1 TCEAL8 CYP39A1 PLA2G15 ID4 OGT GPRC5B TWF1 CNN3 POMT2 IRS1 COL27A1 ARL13B COL6A3 ASCC3 PKD2 SVIL CARMIL1 CPLX2 ADPGK MTSS2 STRN3 APC2 CALML3 DSTYK PADI3 CAPN15 SLC46A3 CUL7 C6 MYO1D CARF SAMD9 LRRC8A SLC4A4 SERTAD4 SFR1 SEMA6C LATS1 PIGK COL7A1 TMEM214 APOL1 MASP2 RNF144A RAB2B PCDHB3 ERBB3 SMUG1 RPRM CYTL1 POMGNT1 PDE3A FAM171A2 ZFHX4 HEG1 PARP9 DIP2A DOCK1 ITGA1 IL6 BTBD10 PTGFR LGR4 NOTCH3 SNAP29 WASF1 EMCN CDC42EP1 GFRA2 TEAD4 NEDD4 NECTIN3 NUMBL PTK7 DPYSL3 MFAP5 CHP2 ELK4 MYO6 AUTS2 CADM4 MORN4 GSTA4 RNASE3 TFPI2 WNT11 DENND2B FMO2 CUL4A SGCD SIX1 APBB1 NEK11 SMAP1 TMEM119 MPDZ ARHGAP12 SLCO2A1 SCNN1B PKP1 IFT122 MACO1 GARRE1 PBLD PPP1R36 NAP1L2 ARSB MAP4K3 PON3 NECTIN1 GPRC5C MEX3B CD38 PJA2 ACVR1B WWP1 SCUBE1 COL1A1 PDGFRB HTRA3 REV3L PLXNB1 NRG1 PANX1 PLXDC2 CFL2 PTGFRN NDRG4 ZNF433 LRAT RIPK1 C11orf24 VWA1 MAPK11 ERCC1 COL6A6 FMO3 PLBD2 SPATS2L SULT1E1 PAPSS2 BCL3 CEP170B GOLIM4 NFIB ABCC9 FOXO4 PIEZO2 SLC1A7 GXYLT2 MAN1A1 AGXT RUNX2 RBFOX2 UGP2 GPR173 PMP22 TNK2 MAP3K3 PLEKHF1 IRF7 S1PR2 KCNT1 PAH PITPNM3 LIPT2 FKBP14 SELENOM ZNF740 PDE9A FSTL1 ZNF354A LIG4 BTBD6 LRP6 KITLG ZNF518A LOC728392 VWA2 LRFN3 ADD3 ADAMTSL1 NTSR1 ADAMTS4 GSC MMP14 CXCL10 CYP27A1 TNK1 ERBB2 FBXO10 TRIM2 VEGFD RNF213 PYCR1 BTBD3 TPM4 TRIQK PIK3R1 ALDH1L2 TCTN2 ARMCX6 ANAPC1 KLF9 PLCG1 MAGED2 ADAMTSL4 PLPP1 IRGM SERPINB9 SH3BP5L HIVEP2 TMEM50B VCL LPGAT1 TM4SF4 NCKAP1 EPHA3 NEO1 LARGE1 SLC39A10 HOXB6 RALGAPA1 KAZALD1 NFIA HDLBP NOX4 KAZN PRRX1 STEAP1 SRRM2 ST6GAL1 RETREG3 IL17RD LIF ATXN3 MAP3K20 SERPINH1 DLG5 B4GALT4 FBLIM1 MAN2A1 SH3BP4 KDELR2 ZNF226 PPFIBP1 EGR3 PTOV1 TSHZ3 FMR1 DMD PRICKLE2 FGFRL1 OLFML2B CMPK2 ALAD MYO15A TSPAN6 MAP3K12 CP ARID2 EFHC1 TUBB6 GOLM2 IBTK SLC6A17 HOXB3 NDN PLEKHA6 GPR39 EGLN2 SLC2A12 ACKR4 GLI1 ADAMTS15 PLIN4 TIMP3 GALNT5 PGM2L1 TMEM87B MORC2 RASL12 BTG3 ID3 LMLN MRGPRF SCRN1 IFFO1 TNS2 MTMR11 COL13A1 DPT RAI2 MEGF8 ARL1 EVC2 PYGO2 NBAS IFNLR1 TMEM278 VSIG4 GABRD LRCH2 AMOTL1 LANCL1 RHOBTB2 ART3 LHFPL6 GMPPB PHETA2 APPL2 TNC PRKD1 LEF1 DCAF6 SORD SH3PXD2B DACT3 ERRFI1 MTCH1 SLC2A10 USP42 SAPCD1 PELI2 APOL3 SEPTIN2 F7 PLA2R1 ADAMTS9 CNTN1 PRAMEF8 SAMD4A KIAA0825 VPS37D PEAK1 PDK2 SGCE ALB FAM167A HERC3 CREB3L1 ZEB1 PJA1 LARP6 DACT1 PLA1A KCTD10 SOX6 SS18 PIAS3 ADAMTS10 GORAB ZDHHC2 PI15 SSR3 CLOCK CHPF IL10 SEPTIN5 FAM89B VEZF1 GSTK1 KCTD17 COLEC12 LPL ZDHHC1 CNOT6 DTX3 EPM2AIP1 KLHL4 ARSI GLT8D1 FBXL3 COBL POSTN ANKRD55 PDP1 RAB23 ZFP1 EPB41L3 C10orf90 TTC3 SELENON SLC39A14 SH2D2A COL8A1 DLG4 LRIG3 FGF2 CDH2 RCL1 NBL1 OAS3 ACADSB C8orf48 EBF2 ZBTB46 NFIC SPINK8 P3H3 LRRC32 IL1R1 SH2D4A KLHL13 BCHE EFNA4 NGF TMEM131L SECTM1 LCA5L IKZF3 HEY2 SSR2 APBA1 B3GNT5 CREB3L2 CHSY1 ZNF462 LAMA1 TMED3 SELENOS TCAF1 FSD1L EPB41L4B SYT5 PRUNE2 TMEM95 CSGALNACT1 MAN1B1 TENM3 AOAH AGTR1 SULT1A2 MTCL1 MID1 RHBDL3 RCN1 PLCB1 ITGB1 CHL1 PRDX4 TRAF3IP2 GIMAP4 RNF187 PDLIM4 RB1CC1 GRAMD1C GBP2 AKT1 MEIS1 MBTD1 FAM219B MFAP3L FAM171B RFTN1 MIOS PCDHB5 PCNX4 FJX1 PLAC8 RARRES1 SNED1 AMER1 CILK1 ACSS3 CIBAR1 TM4SF1 CTPS1 CACNA2D1 PLPP3 SLC38A10 NLGN2 ARHGEF7 SLC28A3 DLG3 UBR2 TASOR2 SCN1B MSI1 ETNK1 PLEKHG1 ARSG CTNND1 EXTL1 ADGRE1 TUSC3 IFIT2 NRXN1 SEC23A JCAD PLEKHH2 ZNF322 SEPTIN7 CPNE8 GPR27 SELENOF ZNF382 ZNF175 NTNG1 COL5A1 STON1 NIT2 TMEM100 SLITRK6 CAPN6 TMEM237 MCFD2 CCDC80 LZTS2 SYTL1 MFSD6 MAN1C1 SERPINB6 IRF9 PYROXD2 SERPINF1 ZER1 PALM2AKAP2 CCL27 ZNF317 CSGALNACT2 C2orf69 CD276 CNTLN FITM2 IL33 C5orf15 HDAC7 USP40 ITGA9 SMARCA2 ZNF780B TCF12 OAZ2 TXNDC5 CRABP2 FZD7 RHOJ ACTN1 THBS2 TFDP2 VKORC1 HS2ST1 ZNF853 TAOK2 ZBP1 PTPRN EPS15 GSTM2 TSLIG3A KANK2 PSD3 PTGIR TTC39B TMEM231 TNFRSF4 FADS3 ST6GALNAC2 ME1 C1RL PHKB SH3D19 SPATA6 PARD6G FHOD3 THY1 SFXN3 POFUT2 POGK SETDB2 COL15A1 WIPF3 CAMLG PTK2 HYAL2 SEMA3D SULF1 AKT1S1 TEAD1 RIGI FKBP7 CCN5 POGLUT1 SEMA3A RSPRY1 TAX1BP3 AACS TMEM45A JUP EPB41L1 SLC25A17 KIAA1217 TBC1D8B ZFYVE16 NTNG2 VANGL1 CPLANE1 ECM1 TM9SF3 PRDM5 HCFC2 ARFGEF1 ADCY9 PRTG ERLEC1 LRRN3 CTSV SMO TGOLN2 ARFGAP1 ITPKC KIAA1614 SLFN5 EXT1 MAPK9 SLC66A2 PACSIN3 ATXN7L1 LDHB GLIPR2 DNM3 BTBD2 TNRC6A REM1 TMTC4 WNT2 VGLL3 SCRT1 HES1 S1PR3 CFI CHD6 PDGFRA MYL4 THBS3 ENDOU TRPV4 PIWIL2 RTN4RL2 ADRA1D NDRG2 ATF5 FBXL17 FOXS1 ACKR2 DZIP1L ULK1 MB21D2 PDGFC PALS1 ZNF133 DCLK2 STARD13 XYLT1 PCDHB7 OSTC GPX3 GALNT16 EBF1 TPH1 IL6ST TPM1 RCN2 MFAP2 KALRN SLC7A10 CNOT12 TRABD2B NOD1 ST3GAL4 MLKL BTBD7 DDB1 CEP44 RGS5 PARP3 P2RY13 IFITM3 AIF1L EXTL2 UBTD2 ARHGAP35 TASOR PLPPR2 ACAD10 GPR83 MXD4 LSR USP29 DIDO1 PRKCI PITHD1 AKT2 TSPAN9 COPS7A COQ8A EFS SYT7 RASSF8 COL24A1 DPP4 IRF2BPL MATN2 GALNT10 CYSLTR1 NEURL1B HTRA1 TENT5A MAGEH1 LRP3 GARNL3 CHIT1 GPSM1 HSPB8 TWIST1 MMRN2 DVL3 TMEM158 PLAAT3 ADAMTS2 INPP5A BTBD1 HDAC10 PRG2 TRARG1 ZBED3 RIC8B FOXRED2 WNT9A TLE2 NT5DC2 RBP1 COL14A1 MATN4 SLC39A1 PEG3 PLAC9 TMEM198 ZDHHC23 HSF4 THBS4 DENND2A LRRC8E UNC5C C1QTNF6 ZFTA GTF2I SCN3A PRND IZUMO1R FAP
